Paper: PMC4829974
Source: Rummagene, which extracts columns of genes from supplementary tables. Genes are given as human symbols even where the study used another organism, and not in the table's order.

Column: v1.xml-Table_1-Gene
Genes (21): IKZF2, KLF8, LAT, IL32, CCR4, RAC2, TNFSF10, IKBKE, IL2RG, PRKCQ, SLAMF6, CCR8, CD27, IL6R, CD3G, TIPE2, HRAS, SIT1, MYC, GIMAP4, CDK4

Column: v1.xml-Table_1-Gene_ID
Genes (20): TIPE2, IL2RG, LAT, CDK4, KLF8, HRAS, CCR8, IL32, MYC, RAC2, GIMAP4, TNFSF10, CCR4, IKZF2, SIT1, CD27, SLAMF6, CD3G, PRKCQ, IL6R
